Paper: PMC9300817
Source: Rummagene, which extracts columns of genes from supplementary tables. Genes are given as human symbols even where the study used another organism, and not in the table's order.

Column: Table_1.xlsx-S4-Table_S4_Differentially_expressed_genes_of_ICI_clusters
Caption: S1A, B . The detailed clinicopathological information of the ESCC samples are shown in **Table S1**  Click here for additional data file
Genes (153): RBM11, CIP2A, KCNH1, ETV7, HPSE2, GRXCR1, SPIRE2, SH3GL3, CCL8, IRF1, LGALS2, SH2B2, CXCL11, IL12RB2, CST7, FAM171B, MXRA5, RAB39B, TFPI2, PTPN22, CD8B, GSTM3, POTEJ, CD247, PSMB10, PRKG2, DCN, CIITA, SLCO1B1, CTSW, FEM1B, METTL24, GZMK, APOC1, RTP3, PTPN7, IFIT3, PDCD1, CRTAM, FOXP2, TNFSF9, TRAT1, SLITRK3, IFNG, CD5, LAMP3, ST8SIA2, CCDC80, GZMH, SAA2, SAA2-SAA4, CD244, RASL12, PLCH1, MMP10, GBP4, THEMIS, GBP1, HCST, CD3D, CXCL13, PCDHB4, ARL15, CXCL9, OASL, KLRC1, ABCC9, MICB, ABI3BP, FASLG, TNFRSF19, CLSTN2, RTP4, GSDMB, CST1, GXYLT2, IRF8, EPSTI1, PDGFRA, SCN7A, TIGIT, ACSL5, BNC2, SH2D1A, FLNC, TMPRSS3, MUC16, NEURL3, ISG15, SHISA2, AKAP6, LRRN1, SOSTDC1, EDIL3, KLHDC7B, GALNT15, GZMB, CXCL10, MFAP5, CCL4L2, SLC2A10, GUCA2B, SAA1, TMEM229B, NEO1, GPR171, EOMES, AIM2, CD52, PLCB4, PRELP, NKG7, ITGB3, SFRP4, IGSF11, ANTXR1, GAL, TMIGD2, SECTM1, CD96, CXCR3, HSPB6, CD8A, SEMA6D, DGKI, HLA-DOA, KIT, GZMA, ICOS, PRF1, JAKMIP1, SCML4, CFAP45, CHL1, KIR2DL4, PADI3, ROBO2, RAB3B, CALHM6, DLX3, CST2, MSRB3, TPM1, RNFT2, CSAG1, CCL5, ADAMTS12, CSAG3, CXCR6, ACY3, RARB, MESP1, GNLY

Column: Table_1.xlsx-S4-Unnamed_8
Caption: S1A, B . The detailed clinicopathological information of the ESCC samples are shown in **Table S1**  Click here for additional data file
Genes (104): IL1R2, PRKAA2, AREG, CXCL3, ATP1A2, ACTG2, DES, SCN7A, FLNC, MMP10, TNNT1, IL36RN, CXCL8, MOXD1, OGN, MMP1, IL1B, CILP, PPP1R12B, GABRA5, CPXM2, MMP3, CST2, EPHA7, ZDHHC15, RARB, PROK2, MYOC, G0S2, CYP1B1, SMOC2, MYH11, COMP, SPRR2G, PTHLH, PRKAR2B, HAND2, HTR2B, CXCL1, CDKN2A, PGF, FGFBP1, HPSE2, POTEJ, PTGS2, OMD, ANK2, S100A7A, LGI2, SPINK6, AFF3, CDH19, LMOD1, SYNPO2, CASQ2, IL13RA2, CSF3, LCE3D, SLCO4A1, LCE3A, HSPB6, CHL1, PLN, METTL24, PLCB4, CCDC80, IL24, KIT, CSF2, DEFB4A, UPP1, IL36G, BMP3, PRUNE2, LY6K, SFRP4, ELN, FOXA1, IL17C, SORBS1, APOBEC3A, CYP27B1, IL6, PRELP, SELENOP, PI3, ABI3BP, LCE3E, PTGIS, EREG, RGS20, CXCL2, SLITRK3, RNF150, S100A12, SYNM, IL1A, MGP, LRRN1, CHRDL1, PPBP, IL11, PPP1R9A, HEPHL1

Column: Table_1.xlsx-S4-Unnamed_16
Caption: S1A, B . The detailed clinicopathological information of the ESCC samples are shown in **Table S1**  Click here for additional data file
Genes (188): SIGLEC8, IRF8, CD5, COMP, MICB, CTSW, RBM11, MMP3, CIITA, FASLG, C1QA, HLA-DMB, KIR2DL4, HEPHL1, ECEL1, PYHIN1, HLA-DRB5, KLRB1, ZAP70, TIGIT, CD96, RSPO4, EPSTI1, HLA-DQA2, MESP1, MUC4, IL36B, PTPN22, IRX6, JAKMIP1, DLX1, KLRC4, CD48, ACSL5, CXCR3, ARRDC5, CD247, CD2, CD226, GZMA, IL11, CST7, IKZF3, GBP1, SPRR4, CXCL11, PTGS2, BST2, IL2RG, GZMK, GNLY, CCR5, IL1A, KRT34, GNGT2, IL18BP, FCRL3, EDIL3, FYB1, HLA-DQB2, NKG7, ODC1, TRIM22, SIRPG, TRPV3, CXCL9, CXCL13, IL36G, ZNF683, PTHLH, TNFRSF17, SCML4, CXCL10, RAB39B, SERPINB7, KRT6B, NRG1, IRF1, ETV7, KLRD1, PLCH1, NFAM1, HLA-DRB1, HLA-DQB1, GIMAP7, STAT1, SLAMF6, CXCL2, IRX4, AIM2, SAMD3, COL5A3, NLRP10, APOE, CD8A, KLHDC7B, NSUN7, GZMB, APOL3, CSF2, PTPN7, CXCL1, C1QC, TRPA1, IL1B, CDH13, CSF3, HLA-DRA, TRAT1, IFNG, SECTM1, IFIT3, MMP10, CCL5, KLRC1, ALOXE3, RIBC2, MSX2, PROK2, GFI1, UGT3A2, IL15, HCST, GSDMB, CXCL5, FAM167A, PSMB10, NUP210, TNFAIP6, CD3D, ESM1, HLA-DMA, CRTAM, TRIM31, IL2RB, SPOCK2, DLX2, TMEM229B, GBP4, IER3, CD8B, GPR171, CALHM6, APOC1, HLA-DPB1, CXCL3, CLIC2, TMPRSS3, DES, THEMIS, MMP1, AREG, ADAMTS8, GZMH, EBI3, EOMES, PDCD1, IL24, CD244, PPBP, CXCR6, MUC16, HLA-DOA, S100A12, FGL2, LGALS2, SPRR2G, TLR3, UBA7, CXCL8, PRF1, KRT86, ADGRG5, HOXB13, BTLA, IL36RN, LCE3A, HNF4G, LCE2B, RTP4, CD52, SH2D1A, RAB3B, LAIR1, ZNF385B, ATP8B4, IL12RB2, GPR174

Column: Table_1.xlsx-S5-Table_S5_ICI_signature_genes_A_and_B
Caption: S1A, B . The detailed clinicopathological information of the ESCC samples are shown in **Table S1**  Click here for additional data file
Genes (330): KIR2DL4, SAA2, GZMA, CSAG1, SORBS1, PRKAA2, CHL1, SCN7A, MXRA5, COL5A3, TNFRSF19, GBP4, LGALS2, SYNM, SOSTDC1, HAND2, CD3D, DCN, PPP1R9A, CD226, SFRP4, ANK2, FEM1B, KRT86, HPSE2, CASQ2, MGP, HOXB13, ODC1, PTPN22, LRRN1, MUC16, KLRC4, DLX3, EREG, PDCD1, LCE3A, ADAMTS12, ICOS, SIRPG, AFF3, IL36B, TRPV3, SAA1, ZNF385B, SH3GL3, PDGFRA, MESP1, NUP210, SIGLEC8, CXCL9, CD96, ISG15, CXCL5, ELN, FYB1, ROBO2, ABI3BP, SPOCK2, LCE3D, BST2, DEFB4A, IL17C, HLA-DRA, ESM1, UPP1, LAIR1, IRF8, ARL15, CCL8, HLA-DQA2, CD52, IL13RA2, FOXA1, CD5, CXCL11, CCDC80, TNFAIP6, EDIL3, MYOC, CD247, CRTAM, BNC2, LY6K, FAM171B, PTPN7, GALNT15, G0S2, PROK2, IFIT3, CHRDL1, APOL3, SCML4, DES, ATP8B4, SH2B2, SAA2-SAA4, ITGB3, ACY3, C1QA, IL36G, IL1B, SAMD3, RTP4, DGKI, ADGRG5, CXCL2, CYP1B1, HLA-DQB2, GSTM3, BMP3, NFAM1, MSRB3, GBP1, RASL12, HTR2B, RGS20, HNF4G, SHISA2, HLA-DRB5, KLRC1, CSF2, OGN, CST2, HSPB6, TRIM31, JAKMIP1, ZDHHC15, GRXCR1, IL18BP, IL6, CXCL13, IL2RB, PRF1, CPXM2, TMEM229B, MSX2, IL12RB2, IRX6, CILP, ETV7, OASL, CD48, ACSL5, CIITA, LAMP3, HLA-DRB1, RIBC2, ACTG2, ANTXR1, EPHA7, PADI3, LGI2, PGF, SPINK6, IKZF3, CLIC2, IL11, PTGIS, CCL4L2, CTSW, CYP27B1, SLITRK3, FLNC, SPRR4, PRELP, KLRB1, UBA7, SYNPO2, GNLY, HEPHL1, HLA-DMA, CST7, PLN, HLA-DOA, GZMB, ATP1A2, NEO1, FASLG, RSPO4, NSUN7, NLRP10, APOC1, IER3, PTGS2, AREG, TNNT1, FAM167A, PPP1R12B, EBI3, FOXP2, MUC4, TMPRSS3, POTEJ, KRT34, PTHLH, CD2, RNFT2, DLX2, CCR5, NRG1, SLAMF6, IL1A, SEMA6D, ZNF683, LMOD1, GSDMB, RAB3B, EPSTI1, CD8A, CXCL3, TRPA1, TNFSF9, IFNG, TIGIT, OMD, ADAMTS8, PYHIN1, CXCR6, ECEL1, SERPINB7, MFAP5, TMIGD2, IL15, LCE2B, MYH11, FGL2, COMP, IL24, MICB, CXCL1, ALOXE3, HLA-DQB1, CD244, CCL5, CIP2A, GZMH, HCST, HLA-DMB, SLC2A10, PLCB4, MMP10, ABCC9, CXCR3, MMP1, CALHM6, PSMB10, BTLA, PPBP, CSF3, CXCL10, SPRR2G, GABRA5, IL1R2, SLCO1B1, SH2D1A, RARB, SLCO4A1, KIT, SELENOP, CST1, FGFBP1, GPR171, PLCH1, LCE3E, SMOC2, CFAP45, RAB39B, C1QC, RTP3, IRX4, MOXD1, FCRL3, SECTM1, RNF150, TRIM22, CD8B, S100A7A, APOE, RBM11, TNFRSF17, APOBEC3A, GNGT2, STAT1, CSAG3, TFPI2, THEMIS, GPR174, IRF1, MMP3, METTL24, IL2RG, TRAT1, CDH13, KLHDC7B, PCDHB4, PI3, PRKG2, IGSF11, CLSTN2, IL36RN, NKG7, AKAP6, ZAP70, PRUNE2, DLX1, GIMAP7, KRT6B, CXCL8, GZMK, ST8SIA2, CDH19, AIM2, S100A12, NEURL3, TLR3, CDKN2A, UGT3A2, KLRD1, EOMES, SPIRE2, TPM1, PRKAR2B, GUCA2B, HLA-DPB1, KCNH1, GAL, GFI1, ARRDC5, GXYLT2

Column: Table_1.xlsx-S8-Table_S8_The_Correlation_between_the_ICI_Scores_and_Somatic_Variants
Caption: S1A, B . The detailed clinicopathological information of the ESCC samples are shown in **Table S1**  Click here for additional data file
Genes (13): SACS, PIK3CA, USH2A, COL6A5, TTN, DCC, NBEA, PCDH9, DNAH9, PKHD1L1, ZNF208, RYR3, FAT3
